Paper: PMC13594817
Gene lists read by software from the paper's tables and supplementary files (Rummagene). Names were converted to human gene symbols, whatever the organism studied; row order is not kept.

Column: mmc1.docx-1-Genes
Genes (8): SLC10A1 ABCB11 PCYT1A NR1H4 PLD1 CHKA CYP7A1 LCAT
